Paper: PMC11535989
Gene lists read by software from the paper's tables and supplementary files (Rummagene). Names were converted to human gene symbols, whatever the organism studied; row order is not kept.

Column: main.nxml-Table_1-Color
Genes (8): C12orf57, C2, C3, C4A, C5, C6, C7, C9
